Gene lists read by software from the paper's tables and supplementary files (Rummagene). Names were converted to human gene symbols, whatever the organism studied; row order is not kept.

Genes (6): ATP5PF, F2, F3, F5, F7, F8
Column: main.pdf-3-Code

Genes (10): ATP5PF, F10, F11, F12, F2, F3, F5, F7, F8, F9
Column: main.nxml--Code
Caption: various solutions to tackle the posed challenges. The challenges and solutions are highlighted in **Table 1**  Codes, definitions, and descriptions of factors extracted from literature reviewF1F2F3F4F5F6F7F8F9F10F11F12

Paper: PMC8556543
